Paper: PMC5907932
Source: Rummagene, which extracts columns of genes from supplementary tables. Genes are given as human symbols even where the study used another organism, and not in the table's order.

Column: v1.xml-TABLE_1-Unnamed_0
Genes (7): PPP2R1A ARID1A TAF1 PIK3R1 PIK3CA SPOP TP53
